Gene lists read by software from the paper's tables and supplementary files (Rummagene). Names were converted to human gene symbols, whatever the organism studied; row order is not kept.

Genes (5): CLIP1, MLN, SLC40A1, SYNM, VTN
Column: 41467_2019_Article_13785.nxml--Weight
Caption: The RPN-signature model, trained in Study 1, retained **2**  Predictive connections of the RPN signatureRSNVAN + SN + BG + ThalFPNCERSMNVNDMNMLN

Paper: PMC6954277
